Paper: PMC2826790
Gene lists read by software from the paper's tables and supplementary files (Rummagene). Names were converted to human gene symbols, whatever the organism studied; row order is not kept.

Column: NIHMS167827-supplement-2.xls-PAMR_list_with_score-Unnamed_2
Caption: differentially expressed between cases with early distant metastatic recurrence and cases without distant recurrence (**Supplementary Table 1**)
Genes (85): RPL36 HMGB1 TCIM ITGB1 CPD KCTD15 BATF PSME1 CD24 ENAM PLEKHF2 PDE4A INTS8 PSG4 PGGHG ADIRF ICAM3 CEACAM1 ZNF655 SOX11 CLCA2 TNFAIP2 ATP6V1C1 GRHL2 TMEM45B ADGRG1 SOS1 CAB39 LIFR POLR2K YWHAZ FOS PALM2AKAP2 LAPTM4B TLE1 RAB1A COL4A1 MTDH TNFRSF21 NANOS1 NDRG1 TMEM132A TTC39C ESD DENND5A PAPSS2 PI3 BMP7 SEC14L2 CHMP4A NOP53 POLR2L IGSF22 SDC1 PABPC3 EPHB6 RAD21 ADA2 HSP90AB1 KRT4 SUMF2 ESRP1 PFN2 CKAP4 CCNE2 IL6ST GOLGA7 GTF3A ONECUT2 B3GALNT1 C1orf21 TM9SF3 S100A8 PTBP3 CEACAM6 DDIT4 SERHL2 GLYATL2 ERBB2 DSTN PABPC1 RPL30 RDH10 IRX4 RPS27L
